Source: Rummagene, which extracts columns of genes from supplementary tables. Genes are given as human symbols even where the study used another organism, and not in the table's order.

Genes (10): FOXM1 KIF14 CENPU NEK2 NCAPG2 CDC20 DTL CHEK1 MCM4 KIF4A
Column: BMRI2021-5953386.nxml--Gene_symbol
Caption: 10 hub genes (score ≥ 69.5) was conducted, and the results are shown in **Table 2**  Top 10 hub DEGs with high scoreCDC20CENPUCHEK1DTLKIF4AKIF14MCM4NCAPG2NEK2FOXM1

Paper: PMC8548101
